Paper: PMC9732137 (part 14 of 14)
Source: Rummagene, which extracts columns of genes from supplementary tables. Genes are given as human symbols even where the study used another organism, and not in the table's order.

Column: mmc5.xlsx-THYM-Name
Caption: Supplementary data 5
Genes (2291): VNN2, BDKRB2, CNKSR3, CD40, PDLIM7, KHDRBS2, ITGA7, CPD, TALDO1, SH2D1A, DLGAP5, IL17RE, CCNB1, PI4K2B, WNK2, LFNG, NPR1, APLN, EPHA1, IDO1, CD300LF, TNNI3K, MACROD2, EZH2, IGSF1, EDNRA, MELK, NLRC4, G6PD, NOTCH3, RPL26, TSPAN15, DUSP2, STK10, SLC4A1, CD8B, GPR39, IL16, CYP26A1, FCGR2B, PELI1, CYS1, EPHA6, ALPL, WFIKKN2, TANC1, APLNR, COL1A1, PCSK1N, GABARAPL1, CR1, RYBP, IL4R, G6PC1, ZWINT, SRRM4, ACVR2B, BOC, PLK1, PODXL, RAB27A, RCN3, CXCL12, HCLS1, ACTN1, CTSV, CASP5, SOX1, MORC4, NDUFS5, IL12B, PMCH, IQSEC1, CSF2RB, MAP1LC3B, MAP4K2, INPP5D, UPK1B, GGN, GZMA, GINS1, LPAR1, BMPR1B, RPS3A, DYNC2LI1, RAG1, CYTH1, CBX5, TRIM63, PLXNA1, ABCA4, SNRPD2, PRKG1, TTBK1, EMILIN2, NCAPG, CD177, IGFALS, PREX1, ADAP1, AR, THRB, FGF23, SIM2, SERPINA4, CYP24A1, SLC8A1, HBZ, GNG12, WNT1, GNA14, UNC93B1, ITGB4, EPPK1, SOD3, PIP5K1B, OLR1, FXYD6, LYZ, UCHL1, SNX18, ITGB7, MAP1B, PLA2G2A, FBXL2, CCR9, PRRG2, PAK1, PLEK, HAVCR1, NEK2, NR0B2, NOD2, WWP2, DNAAF10, MMP15, LANCL1, KIF2C, USHBP1, ZFHX4, H2BC26, CASR, HMGA2, JUNB, GIPC1, PAX9, LILRB3, DES, KLK6, SALL4, SAA1, TNNI3, CSN1S1, IRX3, PTH1R, SELL, ERBB4, CD36, AHSP, BACE2, MEIS2, IER3, RIT1, FUNDC1, CASP14, ABCB11, TGM3, COTL1, CLDN4, PAX3, TRPA1, PEX5L, MYO1C, NMU, GRK1, KRT14, RTKN, ADD2, ANPEP, CLCA2, GNAI1, MAPK8IP2, CPEB1, RAC2, S100A8, ZNF516, ABCD3, ROBO4, PFKFB3, RILP, VMP1, DLG2, FBLN2, ENAH, STAT3, EMID1, EDN3, ZDHHC3, IFNG, CD14, PRSS2, BASP1, PFDN4, LY96, CMTM8, PCSK2, AKAP12, LRP5, ORAI1, C3, GXYLT2, ORM2, LAMA5, C4BPA, GRIP1, ADRB2, SCNN1B, TUBB1, ID3, AFP, REM1, TBX2, NR2F2, LGMN, FOSL2, KCNJ5, OLFM3, TSSK3, ITGAM, BCAM, SERPINI1, PYCARD, PRKAR2B, GAP43, PYGM, TNFAIP6, ARHGEF17, ORC6, CDH10, C4B, PLTP, NFE2, SCT, MYO1B, SNAP23, LGR4, RAMP1, SEMA6D, WNT5B, TNFRSF6B, CCR1, SNRPF, NRG2, POU2F2, CAV3, COL6A1, CXCR2, NUCKS1, HSH2D, IL18R1, OXGR1, PNPLA2, MAP9, GP6, PLG, EFNB2, RPL23, ASIC1, PTPRG, PDE4A, RARRES2, GNG13, ZBTB16, RHBDF1, CDC25C, EFNA5, ZBTB20, GCM1, CLEC4C, OSMR, LYL1, ALOX5, TIMM13, RCVRN, F5, TSC22D4, OSTF1, CCNA1, GZMB, MYBPC1, NUCB2, CLEC14A, BAIAP2, FERMT3, TRPC4, GRB10, PRMT6, ASAP2, HLA-B, PINK1, SEMA3D, CLEC7A, FZD6, F13B, STX3, KIF3A, GNAI2, LRG1, FOXG1, ZNF750, IRAK3, SORL1, C1RL, RPF2, MARCO, UBD, NPPB, ISM1, KCNA4, FERMT2, HEY2, EMP2, SIX2, HTR2A, KLRC1, VDR, CD3D, CDKN2A, LAD1, POLR2K, SLC1A2, EPHA7, RGS19, SFTPB, ARPC2, AURKB, MST1R, HDAC5, CGA, FAP, RHOD, TICAM1, HMCN1, EDN2, ZNF503, GC, SORCS3, MAL, PF4, PER1, MLC1, RGS14, OMG, SMAD1, LIN7A, CDCA5, SNAI1, TRIM47, DUSP9, SEMA6A, MKNK2, MAP4K4, TNFRSF21, ELF3, PTPRR, GCA, CCR2, LTK, BCL3, LSM5, GAST, RNF24, TRIP6, MAK, IQGAP1, SULT4A1, TPK1, MALL, SFN, ASAP1, ATAD2, ANK1, MTA3, RAB7A, DAG1, BUB1B, HNF4A, TRPM2, DAPK2, ATXN1, COL26A1, PLK2, EPHA5, FANK1, FGF11, TEAD2, SLURP1, TGFB2, CD48, OSM, RUNX3, XK, SNRPE, LILRB1, VAV1, MSL1, MLXIPL, LRP4, SYT1, C4A, CD93, MEIS1, CHGB, COL25A1, GIT2, SOSTDC1, LRP6, TAC4, EDIL3, S1PR1, CNTFR, GABRA4, GRK6, HIF1A, MC4R, GNA11, NANOS1, NQO1, HTR1F, IFNGR2, UNC5C, HAS2, APBB1IP, EPHB6, CAPN3, KLF15, SLC4A3, ADGRL3, SDC4, DDIT4, PPP1R13L, NRP2, ADAM12, CA3, PLK4, SH2D4A, TOM1, MICAL1, CAV2, MYF6, LMTK1, AMOTL1, CD24, BCKDK, USP2, CDC42BPB, RAB32, ADAMTS13, ITGAV, SCUBE3, GATA5, CHRNA3, CCL8, LAMB1, P2RX1, TNF, BCAR3, VSIG4, IL1R2, GABBR1, SSTR2, PAG1, CAP2, HOXA4, TXNIP, CPEB4, TIMM8A, LSP1, RAD51AP2, CLEC1B, STC2, INSRR, KCNAB1, COL14A1, KCNIP3, TBKBP1, VIM, ABLIM2, GLI2, TP63, SERPINB1, SMAD5, UNC5D, BMI1, ACAP1, NUPR1, TNFSF13B, CEACAM1, AMOT, HBE1, CHEK1, FBLIM1, RAP1GAP2, FOXA1, CHRM3, LTF, ARTN, FKBP8, FOXI2, LGALS3BP, RABGEF1, STXBP2, CALML5, SCG3, AGFG1, PIK3R2, FGF2, RSPO3, DNAJB1, SLC10A1, ADA, CTRB1, CYTIP, FZD4, SLA2, SCML2, RPS6KA1, PRKCI, YAP1, HRAS, TWIST2, ADAMTS5, GCG, FCGRT, HDAC11, MGRN1, RPS27L, EHD1, FMNL2, FANCL, HRG, VCAM1, ITGA5, NPPC, TPD52L2, COL5A1, MFAP2, TLE2, JAG1, UBE2C, CSF3R, SNRPD1, DOCK2, TNFRSF10C, ETV1, DISC1, EPB41L1, BCL2L14, NOVA1, AKAP6, SRGN, PHGDH, DST, GSC, CNTN6, KCNJ15, RAB25, TNFRSF10D, PDLIM2, DOK1, STAT5B, SPRY1, KCNJ3, PLXNA2, GNG4, DMC1, NR4A2, KIR2DL4, SPINK5, NKX2-1, COL4A6, SIVA1, FN1, PTPRM, FHOD1, H2BC21, SCARF1, NDUFS4, ABCA3, BST1, PALS1, SERPINB5, SDC1, ATG9A, PKP4, GTSE1, CTTN, NES, ID1, CTHRC1, IGF2R, PKMYT1, OPRL1, HBB, UHRF1, RAPSN, SPTA1, APOE, PAXIP1, DBP, MNDA, MYO6, RAF1, IGFBP5, CDH2, EFNB1, LGI1, CDC42EP4, ARAP1, ANAPC10, CCL2, CD2AP, ST3GAL4, RLF, BRIP1, CCR3, LAYN, FPR1, COL4A2, MYH7, GNG10, GDF6, MUC7, KIF23, MSH2, NAE1, SIGLEC9, CD34, PTPRE, ITGA6, HOMER1, FLNA, PLCB2, KLF2, BCL2L10, DUSP1, MME, ACTN2, CLEC4G, DUSP19, MTTP, STK38, LAMA1, GPC1, CYBB, ASCL1, MEFV, SLC25A4, RGMB, GPR37, TNFAIP3, TNFRSF13B, OBSL1, EXO1, LAMC1, PTGER1, SHB, TRIM25, CARD6, BEND5, GALR1, TRPC6, GPNMB, ALDOB, CSPG4, UNC13B, UBXN2B, CARD9, JAM2, LPA, KIFC1, ALAS2, S100A9, ABCC9, STXBP1, TFAP2C, TFDP2, DRD2, WWC1, TTK, CARD8, CRP, ADCY7, PRKD1, RALB, CASP1, BTN1A1, LEPR, AGRN, RGS20, NDRG2, EFHD2, DIRAS3, JAK2, TNFRSF1B, CHRNA5, LSM3, RAMP3, DLL4, PTK7, KISS1, SGCA, GFRA1, LRP2, PARP4, ADCY5, NKX2-5, IFI27, CAMK2G, TEF, EEF1A2, PON2, SIPA1, CFH, MCM2, PTPRZ1, GP5, ZFHX3, LIFR, SAT1, PREX2, PCSK1, CA9, LCN2, XKR5, H2BC11, KIF7, SORT1, IL6R, DLX5, SPAG6, RRP15, CAV1, TEAD1, BMP10, KAT6A, CPE, LIMCH1, CETN3, TRAF1, HOXC8, TRPV5, SHROOM3, MYB, ABHD5, PTPRK, GNG2, ARHGAP5, IL13RA2, PRKAA2, IL27, PPFIBP1, GNB2, PPIC, MAPK8IP3, PI3, NUDT14, KNG1, REPS2, GFRA3, FMOD, CDH4, MYL2, PBX1, KRT36, MYCN, MYO3A, MPL, CCN1, FLOT1, SDCBP, FLI1, RPH3A, HTR6, MAPK14, MKI67, PLCE1, SCGB3A1, PFKFB4, PTPN3, ALOX5AP, PRTN3, CDKN2D, PLIN3, BAG3, DNM2, ZNF300, ACSL4, KCNQ2, GABRR1, DKK2, HHIP, PIP4K2A, TH, CHMP4C, CTSD, DMD, KIF18A, SKAP2, SELPLG, MEP1B, VIPR1, MAP2K6, CCL11, CEP55, ST8SIA4, COL5A2, C1R, TBXAS1, ITGB3BP, DEFA3, SH2B2, F2RL2, EFEMP1, TSC22D1, TNR, FCGR2C, PICALM, JDP2, SULT2A1, NHSL3, TPBG, PCNA, CDH13, REN, EHF, WNK3, CCN2, HCN1, IL1RN, LMO3, KLRC3, TNNT1, GABRR2, SALL2, CCNA2, WT1, LOXL4, S100Z, CAP1, CD302, MET, ITGB3, HLF, SYN2, DYNC2H1, LASP1, SNCAIP, ZBP1, HLA-E, LETM1, TNIP1, FSCN1, TREM2, MICB, BIRC5, RNF144B, SCN2A, KREMEN2, KANK2, UTS2R, P2RY2, PHF14, COL11A1, SLC41A2, C5AR1, PRDM1, TOP2A, IGFL2, CLDN3, TFAP2A, CKM, DNMT3L, ACTN3, FRAS1, CA6, RGS2, HTRA1, OSTN, CRYAB, MSN, DENND3, CYBA, RPL24, HEY1, FOXN1, AGXT, MARVELD2, JUP, MMP7, COL6A3, PTPRN, FAIM2, CHST4, CLDN19, NLRP3, P2RX7, GADD45B, KRT7, NR5A2, SERPINC1, RAD54B, CACNA1E, UBC, FUT2, CCL22, CDCA2, LRCH4, PTGER3, ABCC8, LTBP2, NLRP1, PTEN, S1PR4, CCL25, AOC1, KLRC4, PLEKHA6, SH3RF1, TNFRSF8, CKAP4, KRT27, CEBPE, SOX2, TPM3, BMPR1A, GATA1, PHEX, NPM1, IL2RB, RPL35, ROBO1, KEL, SFRP2, EFNB3, GP9, TRIL, SRCIN1, GRIA2, CNOT12, SLN, NOX4, FBLN1, ULK1, CD37, ETAA1, PKP2, DAO, DOK3, VEGFA, USH1G, RPS24, EPB42, ATRNL1, BHLHE40, SFRP1, BCL2A1, TLX1, BTC, NCS1, SLC19A1, CCL17, GATA4, KSR2, DNMT3B, EMILIN1, CAMK2B, FGR, CD22, CENPU, IL1B, GLI3, INSM1, SLC6A2, MEOX2, KDR, SPTBN2, MARK2, NRXN3, RAD51, HSPB7, MLKL, NUMB, KCNJ2, MPZ, STMN1, WFDC2, THBS2, DLGAP2, KRT8, COL3A1, CORO7, FGF18, MYL1, KIF11, FBN1, COL4A1, MAP7, NGFR, PXN, MAGED1, SIGLEC7, STAB1, MYBPC3, DLL1, RDM1, PTPRD, PROX1, VANGL2, ICAM3, HSPA6, FCGR3A, PILRA, KLHL2, KLRK1, APOA4, NOX1, ZNF521, ADAMTS12, NKX3-2, MPO, KCNE4, PARVA, WBP2, CCL13, TEAD4, NR1I3, ANKRD2, VWF, COL1A2, HBEGF, RASSF1, RRM1, UNC119, RXRA, SCNN1G, ACAN, NCF2, ASAP3, TPX2, LPAR3, IGFBP7, HOOK1, NOX5, S1PR2, MS4A1, CXCR4, MAP1A, MCM4, NALCN, SMARCD3, CTSF, KCNJ4, S100A13, AKR1C4, SPRED1, PROC, FGF16, EMCN, RAB11FIP1, LDHA, EXPH5, PRL, HRH4, GRB7, ARRB1, UNC5B, ACE2, GFI1B, STXBP5, CLEC5A, CDC42EP3, MAP3K11, MAPK15, JAK3, PTPN6, CCL19, USP26, SMAD9, COL9A1, CDK1, ETV5, SLC2A1, REG1A, MSX1, ZIC1, FRY, IRAK2, TLR4, PALM, PPL, HEMGN, IRF1, MMP14, NME1, CHRNB4, PTCRA, CDX1, EPOR, DGKG, GPC3, RAB23, PLSCR1, SH3GL3, CHRNA1, UBN1, F7, FREM2, APBA1, HOXA7, TWIST1, TLR5, KRT1, WWOX, PRF1, NTN1, BPI, ADORA1, MEIG1, RGS4, HNF1A, CACNA1C, GLRB, SH3GLB1, GBA1, DEPTOR, SAMD5, FXYD3, CASP8, PLIN5, VEGFC, KIR2DS4, RASSF3, DCN, CRIP2, WNT3, CDC6, CD226, MAST1, SLC12A5, AHNAK2, FLT3, HIF3A, FGF5, PMP22, RILPL2, S1PR5, ENPEP, PLEKHG6, PCGF2, QSOX1, MCL1, LGR5, SRY, MAP3K3, H1-4, LSR, DAB2IP, SRGAP3, GDF9, KLF6, PTX3, RUNX1T1, BEST1, EDA, CSNK1A1L, TCF7, ITGA2, KLRB1, CYP19A1, C1QL1, RGMA, HTR2C, TNS2, H2AX, RAB38, SLC5A1, GABRA1, WNT7A, CLDN8, PARD3, ZC3HAV1, ITGB8, TLR10, PGK1, KCNQ3, KLHL1, ANKS1B, SEMA3F, IRF7, XDH, GPSM3, CTNND1, REL, KIF4A, EPGN, MOCS2, ELMO1, KCNE1, CREB5, SAV1, NR5A1, ELANE, SLIT2, SLC7A5, PRKCG, CHST11, NFIA, NTF4, PDE3B, CACNA1B, PITPNM3, GYG2, AGO2, PPP1R1B, NPHP1, NFATC4, UGT2B7, SRPK1, ASGR1, PARD3B, CDH3, KCNH1, ORM1, MTUS2, SPINK1, MYH10, NUAK1, PTPRC, CEACAM3, FGFR2, WNT2, KCND2, NFIL3, ITGB2, NDN, ABI3BP, NHLH1, RHBDL2, PRAM1, CRLF1, ARPC1B, NFYB, SGCB, CXCL13, ARHGAP39, POU2F3, CLDN6, SERPINE2, RIMS2, TSPAN1, BMP4, PLA2G4D, PEBP1, FOXI1, FOXE1, RGS18, EMP3, LNX1, PTPN18, PPBP, THOC5, LIPH, F13A1, UPK3B, EPHA2, ATP2A1, OXTR, MAGI2, CLEC6A, CAMP, ST8SIA2, ERBB3, CAT, RAD51AP1, LEF1, CTSE, KRT82, MATK, COL6A2, PRICKLE2, UACA, RAPGEF4, COL4A5, MDFI, MATN3, GPC4, CLEC4D, EFNA3, PIM1, INPPL1, USP3, FNBP1L, SIAH2, LAT2, STRA6, ARHGAP32, STXBP6, TRH, APOC3, SH3BP2, HSPA1B, SHBG, S100A6, CIT, NHLH2, MSRB1, GABRB2, PLEKHH3, ZNF239, MAFG, CDKN3, TGFB3, MAPT, LMO7, ABRA, MAPK4, MID1, MBTPS2, NCR1, NCAM1, RAP1GAP, TP73, SPTB, RPE65, CASP4, KRT19, TCL1A, CDK5RAP2, CD33, RPS7, NCAN, PTTG1, TMOD1, THY1, PIK3R5, ESM1, SLA, CYP3A5, RAI14, SKA3, SNTG2, TM4SF1, LCP2, DRD1, SEMA4D, SPTBN4, WNT5A, SOX5, MDK, FGF8, CALCR, MYOT, GADD45A, PRAME, FCER1G, TRIM21, GRM7, KIT, MYOZ1, EPB41L2, NDEL1, ABI2, SIGLEC5, SH3PXD2A, PCSK6, MAP3K8, SHANK2, HIP1, FGF10, GDF5, ITGAX, HAVCR2, NEO1, SLC12A1, NDC80, RBP1, DDN, TPD52L1, BDNF, MAFF, DSG2, HLA-DQB2, EVPL, FBXO2, MAD2L1, SPRED2, NHERF4, FEN1, IL18RAP, TAT, TLR6, TIPIN, GJB6, STIL, SELE, CDC45, PPY, TSHR, CNTNAP2, CDH5, RASD2, PKIA, LPAR4, CRB3, COLQ, TLR2, SIGLEC10, HBG2, GRIN3B, HMOX1, DLK1, LST1, PPM1F, IGFBP4, STOM, TXK, F2RL1, SMAD6, DMTN, DYSF, JAKMIP1, CFB, MMP10, PNRC1, RNF130, HNF4G, MFAP4, OIP5, FBLN5, EYA2, CXADR, CDK6, FCN1, HSPA2, PPP1R15A, HOXD9, DHRS2, VASP, SLC9A3, NGF, NLGN4X, ITIH4, CCL15, VCAN, ITGA3, MS4A3, ROR1, FZD8, ALOX12, PTAFR, PTK2B, KHDRBS3, FGF21, RPS21, TUBA8, SEMA3G, POR, NEB, PTPRU, PLA2G4A, VHLL, TGFB1, ETV4, GRIN2A, AREG, EPB41, SNCA, INHBE, ACOT7, HOXC13, TIMP3, PAX6, SH2D1B, RPL36, PLEKHG5, ID4, MVP, CDC42BPA, MAPK10, PTPN22, HILPDA, PTGFR, POLA1, NPHS1, VIPR2, CTTNBP2, SYNM, MMP12, KITLG, PARD6B, EPCAM, CTNND2, EPHB3, OPRK1, ERRFI1, TNFRSF13C, ENPP1, P2RX2, TCN1, KCNAB2, PDIK1L, GALNT4, SSH2, OMD, MYOC, NGEF, GJA1, CD55, NRG1, MNS1, PRKCB, AQP2, FASLG, S100A4, ADAM19, MAST4, RPS17, SPC24, ABCC3, HEYL, RBBP8, SCUBE2, C1S, IGFBP3, MBP, HSPB8, TREML1, KCNH5, PIK3R3, KRT31, SERPINA1, PAK6, ANK3, NR1H4, EDA2R, ZC3H12D, PNOC, SLIT3, CNKSR1, RANBP10, FOXH1, KIF20B, VAMP1, GAS6, ITM2C, FCGR2A, SNCG, PITPNM1, RASSF5, IGFBP2, MLF1, GPHN, PEX5, ANXA1, MYRIP, CNTN1, MC2R, F11, NINL, MTCL1, F3, MMP3, RMI2, CXCL10, FOLR1, AJUBA, SLC6A3, ASIC2, FBXO40, SMC4, ANXA11, TTN, MAP4K3, ROBO2, NEFL, SOCS3, ASB9, CDON, IL1R1, RAB31, CHRDL1, SPRY4, OSBP2, TCAP, SULT1B1, CTF1, DIAPH3, LMO1, NTS, EGF, TJP1, AKAP13, NTNG1, TCF12, PGC, FSHB, WNT7B, HPN, CAMK2A, CD163, SPC25, STAP2, NRSN1, FGL1, LRRC4C, GOLIM4, IGFL1, STMN2, DSP, NDUFS6, OGDHL, CDCA8, IRF5, CCL3, PLAUR, MYH2, SETMAR, FURIN, IL10, FGF17, ABI3, KCNA2, EREG, FSTL1, CTSS, RGS3, HHEX, CD3G, TRPC1, PAWR, KRT5, LOXL3, DCAF12, HECW1, ERCC6L, FBXO43, DSC3, MAF, CD180, TNFSF14, HLA-F, RNF10, ARHGAP26, CCL4, STK4, CLDN7, LTBP1, PCYT1A, SYNC, PGLYRP1, APOA2, ZNRF1, IL12RB2, GJB1, CXCL5, GABARAP, HR, GINS3, RTN4RL1, TYRP1, UGT1A6, GYPA, CSDC2, HPSE, DUSP14, THBD, PKP3, CREB3L1, ARRB2, RPS29, BHLHE41, KCNN1, KCNJ8, AGR2, HRK, SV2B, TLR1, HJURP, PTPRF, PECAM1, RAD51C, HSPB3, DOCK1, BCL11A, HP, NOXA1, EPHA3, GLI1, TNFSF10, BCAR1, TNC, NUF2, SYT7, SOX4, GJB3, AK6, SPAG16, TBX21, MYBL1, TFEB, COL17A1, CCN4, JAM3, PIM2, C3AR1, HSD17B11, FLRT3, MAGEH1, NARF, DLX3, CKS1B, HCK, FCGR1A, KRT18, SOD2, ALK, HLA-C, TLR3, FGF14, LBP, EGFR, KCNC1, PYGL, GULP1, LYPD3, GJB2, EDAR, ACP3, KIR2DL1, HELLS, DEPDC1, COL2A1, NPPA, KLF1, SLC6A1, BNIP3L, AXL, PIK3AP1, DAPP1, DSG3, LCP1, SLC7A2, MSTN, IL1RAP, MOCOS, CEBPB, RAC3, SMC2, CLDN16, PAPPA, SHC2, PTPN21, SH2D3C, TENM4, AMPD2, TJP2, MCHR1, ZNF208, IRS2, CXCR1, ARL1, ARHGEF1, EGLN2, IL10RA, MYO9B, ELF4, STX1A, NR2E1, CD300E, CALD1, GJC1, COMP, ARID3A, RGS12, CD19, PGF, ORAI2, DEFA1B, TSPAN12, GAS7, P2RY10, PALMD, FAM174B, ANGPT2, NOXO1, BMX, CCRL2, RNF112, YBX3, GDNF, CD248, PSTPIP1, MAPK3, MAP2K3, CCNB2, FGB, ATP1B1, MMP16, FGG, DDR1, AGPAT5, HHAT, FAT1, IFNGR1, TTR, GFAP, SCN5A, NCAPH, THBS1, WNT4, LUM, RNASE2, BGN, GHR, SEMA4A, PLK3, LIPG, BCL6, RPL31, IGFLR1, RBPMS, AVP, IRF2, PNPLA4, RHOG, RNF43, CENPH, BLK, UBTD2, SGTB, CHI3L1, EME1, FTH1, PDK1, RIPK4, POLQ, HMMR, CLDN1, ARHGAP29, GINS2, PHC2, SIX1, TUB, PRKG2, PBK, TRIB1, MMP9, RGL2, AZU1, AMPH, IL25, SOX9, KIF15, CPLX1, TRAIP, TUBA4A, HK2, SLC22A17, EFS, CTSG, ZNF746, HAP1, PIK3CG, ITGA2B, FGF7, TSC22D3, UGT2B15, EPHX1, RHOB, WIPI1, RTN4R, HSPA1A, RIPK3, TYROBP, KLRD1, ZHX1, ADGRB1, PLAT, S100A1, FHL3, RASIP1, UNC5A, HOXA10, CFLAR, CKS2, RPL7, CADPS2, MCM10, GK, GH1, PRG2, GNB3, NRTN, RBP4, KLF5, CD44, FERMT1, SELP, WIPF1, KRT17, PTPRT, HES1, SPI1, STK40, NRCAM, E2F7, CCND1, GABRG2, CDC20, LPAR2, ZFP36, DOK2, FTL, EPHA4, CCL18, FHL2, IRS4, SCTR, RFC4, FKBP6, MPP1, GAB3, FZD10, FREM1, BEX4, PAPPA2, ARHGEF15, ISG20, CABLES1, HLA-A, SNAI2, JAG2, MAGI1, CKB, USP15, PACSIN3, HIC1, LMNB2, CHRM4, ECSCR, PLCG2, LYN, TRIP13, TNFSF18, LGALS7B, CXCL8, PTPRJ, FBXL5, SFRP4, RIOK3, WNT9A, CHRNA9, TG, ADCY1, AMBP, BTK, NPY5R, POLD2, RFC3, ZEB2, IL5RA, USH1C, APBB2, PTPN13, FOXO4, FES, AGAP2, TNS4, PTTG2, RASD1, CCR8, EYA1, TLR9, APOD, NRP1, RAG2, ADCY2, STRADB, CACNB2, ARHGDIB, FPR2, MYL12A, TNFRSF11A, COL23A1, SHC4, MMP8, FLOT2, EDARADD, NTHL1, PDLIM4, KIF1B, CCL5, SDC3, ANGPTL3, DUOX2, LIMA1, ZC3H12A, CCL21, KLK2, SYT6, ZNF382, BMP2, NCF1, PON1, DOK5, FCN2, H2BC17, BCL6B, FGF20, POSTN, C5AR2, ALB, S100P, GRHL3, FGFR3, CDH1, TNNC1, TLN1, CFP, CORO1A, TACC2, FCAR, RASEF, NPR3, PTPRS, DEDD2, ERN1, LMNA, DDIT3, PDE4B, GPLD1, ADRA2C, SEMA3A, PDGFA, ERF, FOS, GYPC, COL7A1, MAP6, CD209, TCF4, RASSF2, ACTC1, MMP2, RAPGEF5, CPB2, SPSB1, TLR8, MUC5AC, MYL6B, PTN, MUC4, PKP1, TNFSF11, RARA, LRP1B, KIR3DL1, MRGPRX2, SORCS1, ASPM, ARNT2, CNTN4, DIXDC1, NTF3, FOXO6, PCDHA1, HGF, PCDHGB1, TNFRSF1A, IRS1, MSLN, FBXO5, HOXD3, TAL1, HCN4, RARB, MISP, ROR2, AXIN2, FRZB, BMP7, RHPN2, BCHE, MIIP, CLEC4A, ADM, PYDC1, NPFFR2, CDK5R2, A2M, CLEC4M, NOS2, CYP7A1, CDC25A, MYO1D, LILRB2, TPP1, KCND1, IL17RA, SMO, KCTD1, DUSP10, ARHGEF4, PIK3CD, SUV39H2, LY86, NFIB, MBNL2, CEACAM6, CEBPD, ALDH1L1, BACH1, GYG1, IL10RB, UBE2T, ELMO2, FZD1, WWTR1, FGF12, CCIN, XRCC2, CDC34, TREM1, APOH, UBE2D1, MARK1, TEAD3, SORBS2, CENPQ, CEACAM8, CCDC17, SNRPG, LZTS1, WASL, FBP1, PCLO, SOCS6, FLNB, AIM2, ODF1, TGFA, TIMD4, CD244, CENPE, GTPBP1, CDKL2, ITGAL, IRX4, PITPNM2, SSB, ASPN, KCNQ1, FST, SYDE1, PARD6G, FGD4, MYO10, PCSK9, TET1, FOXA2, HBA1, ADAMTSL1, LEP, KIR3DL2, TRIM72, VWA1, PTK2, ASGR2, PDPN, MIS18A, CRTC2, MMRN2, HSPG2, TUBB4A, S100A11, APAF1, MECOM, CENPA, NET1, LIF, PRH2, LILRB4, ZFPM2, PHLDB2, F2, NHERF2, MAPK13, MYD88, IRX1, AHSG, LIMK2, AHI1, NCF4, MAP3K5, DLGAP1, PALLD, NME7, EFNA1, RNASEL, SLC6A12, CCK, PIR, NTRK3, WAS, IL12RB1, SPRR2A, ACVR1C, MSC, DCBLD2, PLXNB1, HTR2B, MMP11, FRK, MAST3, SCUBE1, SCN4B, CGN, FOXC1, NPR2, IRF6, FZD7, CPAMD8, ANKS4B, HOXA5, BUB1, PCK1, KIF24, MPDZ, PTPRB, CBL, PRKCD, H2BC18, CRABP2, MKNK1, TACR1, CCL16, LINGO1, MCAM, ACTA1, GJA5, ESRRG, CASP10, DTL, CRIPTO, SIRPA, LRRK2, BID, NR2F6, CNKSR2, ZYX, PTGS2, DUOX1, MAP2, IL2RG, GAB2, MXI1, PRSS1, E2F8, APP, APOB, PPARGC1A, TIMP1, PALD1, HVCN1, SERPINF1, LGR6, NRGN, SCIN, KIF20A, PLP2, KIR2DL3, CDT1, ELAVL4, CXCL14, SERPIND1, NGB, ADCY6, GRHL2, ITLN1, CAB39

Column: mmc5.xlsx-UCEC-Name
Caption: Supplementary data 5
Genes (1144): MS4A2, GNAO1, CCK, HSPB2, RGR, SH3RF2, PPP1CA, KRT27, RMI2, RFXANK, HECW1, BCL11A, SHH, KDR, CXCL12, CLDN18, MET, ACTA1, KRT5, AVPR1B, OPRD1, TERT, KLF5, CNR1, ISG15, SORBS1, KISS1R, ENPEP, CP, ADM2, ITPR1, FGF19, CXCL14, RECQL4, FGFBP1, FBP1, NR1D1, SPC24, CCL7, CCL5, TIMELESS, ALPL, PDLIM7, CCNF, EMID1, MAFA, FGF20, CKS1B, PDGFRA, WWC1, BRCA2, SERPINB2, IL12RB2, DRD5, CNTNAP2, RUNX1, DST, RAB3B, PIGR, UGT1A1, PDK4, CLDN7, LMCD1, TNFRSF9, THBD, RASL12, PTTG1, IL2RA, DMPK, CDC45, HOXD3, WIF1, REM1, NLRP2, GAS1, HSPB3, NR5A1, KIFC1, AMBP, SPAG5, RASA4, GJB2, CHST9, BOC, ADRA1A, ENO1, ITGA7, F5, NR2F1, KIF15, RIPK4, HTR1B, CBFA2T3, ACTN2, MPZ, GNG7, BACH2, FKBP5, EHF, TGFB1I1, SNCAIP, CFL2, NUF2, SPTBN2, FAM174B, MC4R, NCAPG, MAP2K6, CA8, TGFA, CASR, HABP2, CALR, INSM1, AIFM1, FGF7, CNKSR1, MMP7, LAMC2, ZIC2, RHAG, NOTCH4, NUP210, NUSAP1, SHCBP1, HTR2B, FOXH1, PAK6, CDK5R2, KCNJ4, WT1, ACTG2, UGT2B17, CSPG4, CCNB2, SLC26A9, PPP1R12A, PMAIP1, MPDZ, PSD, CDKN3, KCNH2, FAT4, FCN2, CD8B, MYOC, NPFF, PPP1R12B, KCNJ15, CEP55, MUC20, TNFSF11, OSR1, CLSPN, NDC80, CDCP1, SNAP25, COL2A1, MAGI2, TRIB3, GNB3, CENPE, BUB1B, TRPV4, LAMB3, SIM2, ZBTB16, ONECUT1, HSD3B2, SOSTDC1, KY, CDON, FBN2, SPP1, TNNI3, P2RY2, GRM7, EFNA4, TRIM71, RHOJ, RORA, UGT1A10, EFNA5, RNF112, CUX2, LIPG, RAB25, PTGER3, COL14A1, ARX, ENPP1, MUC1, CALB1, CLK1, SH3BP5, ONECUT2, PDZK1, GJB6, EPHA8, SCEL, SIX1, H2BC11, JAKMIP1, EPHB2, MMP1, COL9A1, GRIA3, GJB1, KIF22, CCL24, RXFP4, IL21R, FGF2, TRPV6, E2F7, INSRR, RUNX1T1, SFTPC, CD3D, S100A8, ALPI, SOX2, MUC4, PRKG1, CDX2, PRICKLE2, PCK1, SERPINA5, PTPRT, COL4A5, BST2, GAPDH, CCNA2, PTK6, MFAP4, KNG1, MYL2, GFRA1, F12, TSKS, KRT7, EXTL1, PKP1, DDN, ROS1, CAV2, TSSK2, GJB3, CAPG, AREG, CAMK2B, FOXP2, HSPB6, PSMB3, CXCL17, PMP22, NMU, ASB2, PER1, ARHGEF6, GATA6, PNLIPRP2, SFRP1, ZG16B, DPP10, FZD9, GRHL2, EPHA1, HNF4A, NKX2-1, FOXN1, PTPN6, MSLN, AKR1C4, ANGPT4, UBE2C, NEFH, NTRK3, NKX6-1, PGC, PROC, MMRN1, HOMER2, LAYN, LPAR4, CD38, USH1C, GDF15, TLX1, CDH13, NGF, KRT18, MIP, KIF2C, EFNA3, IDH1, B4GALT1, AHNAK, APOC2, NDUFS6, SLC9A2, PLN, DCHS1, RSPO2, BCL6, HNF4G, UBD, UGT2B15, HNF1B, SPA17, GABRR1, CKAP2, JAM2, SCNN1A, GABBR1, SSTR3, TPSAB1, NUAK2, RYR1, ASPM, MSX1, FBXO32, SETD7, TPM2, TRPC4, H2AX, PLS1, TNNT1, RCAN3, HES6, SNAI2, EPO, GRIN2D, P2RY1, DHRS2, RAB23, HLF, AURKA, IL2, CD19, SCNN1G, MECOM, TTYH2, ORC6, AGTR1, GNAL, MKI67, SPC25, FEZ1, MYL9, TNNC1, GNRH1, MFAP2, CEACAM6, AKT3, FGF10, CACNA1H, MCHR1, PLXDC1, USP17L2, KIF18A, LAD1, RPE65, KIF20A, ITGA8, AURKB, PKM, ATRNL1, OPRK1, GDF6, RAB27B, CDK5, CD70, CKS2, SERPINA1, TNF, HJURP, SLC15A1, NPFFR1, RYR2, ITGA5, SLC8A1, MYOCD, LMTK3, SPINT2, CAMK2N2, MICAL3, GDF5, FXYD1, TSPAN1, SERPINB5, PRKCG, IGFBP6, TFF1, P2RX6, GALR2, LHCGR, CYP26A1, TSHZ3, EFEMP1, EBF1, WNT3A, C1QA, VIL1, BDNF, HAND2, PTGER2, TACR2, FOXO1, TIMP3, GSN, EFS, CCL8, EDNRA, DIAPH3, NEFM, GLI2, SPRR1A, SYTL4, MMP12, CDT1, MAP3K12, MYT1, SOCS2, MYCN, ADIPOQ, CD79A, NKX2-5, BCL2A1, RLBP1, MYO10, SCIN, BCL2L14, NMUR2, PRL, CITED2, TNS2, MYB, ASF1B, PLA2G10, FOXP3, MYBL2, KLF1, BLM, TGM3, STXBP6, PAX2, NTS, PMCH, SNCB, TK1, NCAM1, CCL20, LBP, CAV3, MMP10, GAL, FLT4, PGLYRP3, KLK5, FCGR1A, ABCC8, IQGAP2, EXO1, DEPDC1, PRSS21, LIPF, ADCYAP1, TNNI3K, CLDN5, KCNJ8, EDNRB, POU2F3, UPK1B, CCL28, FGFR3, SOX10, DES, E2F1, PPP1R3C, MMP9, SIT1, MUC7, ZWINT, LCN2, CDCA8, PRKCZ, GALNT15, GRB14, HRC, KCTD1, TAL1, CASP14, FOXA1, FGF8, GLP1R, LRRC26, FBN1, PITX1, C4BPA, PTGFR, FGF16, EDAR, IKBKE, EYA2, CDH23, PKNOX2, MUC13, TRPC1, BIRC5, LIPH, GHR, KLK6, IGFBP5, CENPF, S100A1, FOXA2, PCSK9, FOXM1, PPP1R14A, CEACAM8, MDK, HLA-DQB2, CCNB1, PGLYRP4, KIF24, TIMD4, ST14, TNFSF9, TACC3, NEK2, RAP1GAP, HIC1, CD80, GRIN2A, AQP2, IFI27, LTF, MAT1A, HTR1E, CCDC80, AVPR1A, ASIP, CCR10, LPP, DLGAP5, MELK, CYP2C9, TGFB3, PGD, IFIT1, CXCR3, SFTPD, KRT8, CENPA, HLA-DMB, HMMR, CHMP4C, PTPRJ, SPRR2A, ESRRG, CBLC, HRH3, GH1, CCKBR, ERCC6L, BMP7, ORC1, PIWIL1, RPS6KA1, CXCL5, IL12B, UCHL1, SYK, ANKS4B, GRID2, HNF1A, CSRP1, KPNA2, DCN, LEPR, ITGB6, GRIN2B, RGS2, PALLD, SPRR1B, P2RY6, TIMP2, WNT2B, TYMS, GZMB, E2F2, CFTR, FGF18, KCNMB1, LILRB4, HTR4, PHLDB2, LMX1B, LPAR2, MSI1, IL27, KISS1, LRP4, CNTNAP1, TEK, EDN3, TRAIP, KIF23, CDK1, SFN, NR0B2, PKD1, SCGB1A1, NEDD4, PLEKHB1, LRP2, HAND1, TM7SF2, OTX1, BRIP1, KCND3, CDKN2A, TUBB4A, ACTC1, SPDEF, PTPRB, CAMK2A, BLNK, CACNA1C, RASD2, PRLHR, CRYAA, MMP15, ZIC1, CDH1, COL5A1, NOXO1, S100P, NPY2R, SOAT2, CHST4, SLPI, COL9A2, TBC1D1, IDH2, SERPIND1, AGRN, PSMB10, FZD10, CD34, NR2F2, S100A7, FUT2, CALCA, ITGB7, CSDC2, PKD2, GLI1, THBS1, ELANE, CTNND2, ACKR2, EDN2, CXCL10, MEIS2, ZEB1, CMA1, RACGAP1, VAV3, EPS8, CTSG, TRIM63, HOXD13, TRPC3, CHRND, ADRB2, ADRA1D, ABCC9, DSP, LIN28B, ESPL1, MCM4, EPHA7, ARHGEF17, MYOT, L1CAM, PKMYT1, TFAP2A, GCM1, CDC25C, KIF11, DSC2, NEXN, VIP, PDZK1IP1, TPX2, GNA14, FERMT2, FABP2, NDN, KCNG1, CNN1, TTK, ERBB2, PPP1R1B, CDH18, IKZF3, FHAD1, PAX5, CCNE1, KCNIP2, KCNB1, PHOX2A, LILRA4, CNGB1, CALCB, SLC26A3, OSBPL3, IL16, COL6A1, PNLIP, NR2F6, ALK, EYA1, ABLIM3, CCL14, FANCD2, EDARADD, SKA3, CLEC6A, FANCA, WNT9B, CXCR4, FOXG1, TBXA2R, IRAG1, LRRK2, STMN1, HMGA1, PYY, ADORA1, FRY, CCIN, DBI, CENPU, NCAPH, CYBA, POLQ, PAX8, HILPDA, PDGFRB, F2RL1, PTPN3, TBX3, FAP, VIPR2, OCLN, PDIA2, PTTG2, GATA1, UPK3B, FHL1, STAP2, NFKBIE, INS, AMPH, ABCA4, CHRNA1, CRYBB1, HMGA2, MCM2, TAGLN, VTN, PRLR, SLC2A1, FLNA, VDR, IL23A, GDF7, CAMP, ITIH3, AOC1, CXCL13, CDCA2, PCSK1, SRMS, NPR2, CTSS, KRT1, NR4A1, SERPINF1, HSPB8, RCC2, DSG2, CCL3, SCG3, DLX3, CAV1, RCC1, DUSP4, PI3, CCR6, GABRA4, F11R, SPINT1, ERG, JCHAIN, CTRB1, AGR2, TMPRSS2, APOE, CHGA, EBF3, TSPYL2, TRIM36, TFPT, PGM5, CLDN3, AFF3, PLA2G2A, PAX9, DEFB1, GCG, SVIL, CTSE, H2AC20, WNT11, FANCI, TCL1A, RAD51, GALNT3, UPK1A, UHRF1, KCNA5, KLF4, MRGPRX2, PIK3AP1, PLK4, ARHGAP31, PTH1R, TRIM9, RECK, CGN, CTLA4, TNS4, LMNB1, CCR3, ADARB1, ACAP3, LGR5, VEPH1, CLPS, SCGB2A2, BUB1, SOX18, EPAS1, TMEM47, CXCL11, GAS6, KRT2, HBZ, NR0B1, SYT1, IL1A, TP73, CABP1, ZEB2, EEF1A2, LIFR, SOX9, S1PR1, CLDN19, CTSK, VAV1, CBS, KLF2, MT1G, FGF9, GPR39, KCNJ16, LTK, PTCH2, CAMKV, LYPD3, RSPO1, SPTA1, SERPINA10, F10, CDH6, ATP1A3, RASGRF1, PRC1, IL1R2, TGM2, DUSP1, HOXB1, CLCA1, GNGT1, RPRM, P2RY4, EFNA2, GEM, DACT3, PKHD1, GNA15, AKAP13, ACKR4, GPR17, SKA1, WNT10A, MAD2L1, HTR2A, WNT7B, MTUS2, MAF, HOXC13, COL26A1, COL4A6, LDB2, RASEF, TGFBR2, H1-2, CACNB2, UBE2T, EREG, STAT5B, SLC5A5, ANPEP, TPM1, SEMA3A, CCL25, ACKR1, LRP1, NGB, APOD, ACTN1, PDCD1, RUNX3, EZH2, CALCR, ROPN1, GRM5, CCL18, CTSV, TPSB2, MAP7, CD300LF, CCR8, WNT7A, MLXIPL, MMP3, EME1, S100A9, PKP3, HAVCR1, MYLK, EBP, STXBP1, CCNA1, ERBB4, CR2, DTL, LHX2, PLEKHH2, CENPH, BMPR1B, ADAMTSL1, IRF6, GJC1, NFASC, CIDEA, NPY1R, SNCA, CTHRC1, MAP4K1, P2RX7, ETV4, S1PR3, NPPA, KLB, CHEK1, RCVRN, HEYL, SYNGAP1, TUBA1C, GREB1, H3C15, GRIN1, NLRP7, NGFR, PLK1, GINS2, CXCL6, SLC2A4, HOXB9, DDR2, SLC5A1, LYZ, TIE1, CDCA5, PTPRO, CLDN16, XDH, PAPPA, TJP3, MX1, CD27, NRCAM, HGF, DCX, FZD5, TRIP13, SCGB1D2, JPH2, IL1RN, TRDN, TXNIP, GINS1, CXCL9, PTGDR, AQP1, ECT2, FLI1, RBP4, STIL, PACSIN1, EIF4EBP1, CDC20, KANK2, MEF2C, FEN1, JAM3, KCNG3, NHERF1, DMD, KCNMA1, FSTL5, EBI3, TRPM1, HTR6, CCL17, CALML5, SCTR, RAD51AP1, ELF3, MAPK10, GLI3, COL17A1, PBX1, GRK5, NTRK1, FCGR3A, GAD1, MITF, GPRASP1, DLG2, ERBB3, NOG, H4C3, ANGPTL1, IL2RG, CASQ2, DCT, ALDH1A2, SPINK5, CXCL8, RNF43, UGT2B7, LAPTM4B, PLA2R1, GABRR2, ACP3, GPC5, UTS2, KIF4A, SH2D3A, UGT1A6, H2AC13, RSPO4, TBX2, ST8SIA2, FSD1, PTGDR2, AXL, CYP7A1, NME1, RAD54B, SDC1, GINS4, TWIST2, NID1, FZD4, E2F8, MST1R, NFE2, STEAP3, MUC16, CDC25A, PBK, GTSE1, TACC1, IFNG, IRS4, EGLN3, F8, BAIAP2L1, CIT, ANGPT1, ALDOB, PAK3, LHX9, EZR, TGFBR3, COMP, CIDEC, ADRB3, GRB7, ABCB1, HSPB7, RRM2, EPHA3, PTGIS, ANK1, FLNC, WDR62, CALD1, WSB1, EPCAM, AQP5, IL1B, MCM10, ATP1B2, SERPINB4, CDC6, APBB1, AOC3, C1S, TOP2A, EPHA5, PLEKHG6, SYNC, CYP2B6, SMTN

Column: mmc9.xlsx-KICH_nodes-name; mmc9.xlsx-KICH_edges-source; mmc9.xlsx-KICH_edges-target
Caption: Supplementary data 9
Genes (28): GRIN1, NTRK1, PGR, NGFR, PROC, FGF7, CFTR, PROS1, NHERF4, TYRO3, NTF3, RBP4, DAO, FOXP1, PTGIR, PON1, KCNH2, FGFR4, AURKA, ALB, FOXA1, AOC1, SCNN1B, SLPI, CDH2, KLK3, TTR, NEDD4L

Column: mmc9.xlsx-KIRC_nodes-name; mmc9.xlsx-KIRC_edges-target
Caption: Supplementary data 9
Genes (17): EGF, FGG, CD8A, PDGFRA, HRG, CD247, PTX3, FCGR3A, PLG, CD3E, FGB, CD3D, C1QA, SERPINA5, FGA, FCGR1A, CD3G

Column: mmc9.xlsx-KIRC_edges-source
Caption: Supplementary data 9
Genes (15): CD247, SERPINA5, PTX3, FGG, PLG, EGF, FCGR3A, CD3G, C1QA, CD3E, CD3D, HRG, FGB, FCGR1A, FGA

Column: mmc9.xlsx-KIRP_nodes-name; mmc9.xlsx-KIRP_edges-target
Caption: Supplementary data 9
Genes (27): SLC8A1, NOS1, PTPRB, MET, ERBB4, TIE1, AURKB, PKMYT1, ANGPT1, KDR, NTF3, MYOC, NTRK3, TEK, NCAPH, TRPC3, FZD1, PDGFRA, NHERF2, EREG, AQP2, CAV3, CAMK2A, WNT5A, PDGFRB, MYL2, MYCN

Column: mmc9.xlsx-KIRP_edges-source
Caption: Supplementary data 9
Genes (26): MYCN, TEK, TRPC3, SLC8A1, WNT5A, PKMYT1, PTPRB, PDGFRA, FZD1, PDGFRB, KDR, CAMK2A, MYL2, NOS1, NCAPH, MET, ERBB4, AQP2, NTF3, ANGPT1, EREG, CAV3, MYOC, AURKB, TIE1, NTRK3

Column: mmc9.xlsx-LUAD_nodes-name; mmc9.xlsx-LUAD_edges-source; mmc9.xlsx-LUAD_edges-target
Caption: Supplementary data 9
Genes (47): EFNA4, PLK4, PKMYT1, CAV1, MYBL2, COL17A1, ORC1, CDH2, IGFBP3, PLA2G4A, EGF, RRM2, GRIN1, CDC45, CIT, NCAPH, TEK, MCM2, PLK1, RET, MET, RGCC, FGF5, CSNK1A1L, PRKCE, CHEK1, CDH1, KRT18, EPHB1, TIE1, ADAM12, AURKB, FLT4, MYCN, CDK1, ITGB4, FGFR4, CAMK2A, PTPRB, EPHB2, CLSPN, BMX, AURKA, EPHA8, ACTN2, GRIN2A, GDNF

Column: mmc9.xlsx-LUSC_nodes-name; mmc9.xlsx-LUSC_edges-target
Caption: Supplementary data 9
Genes (19): FGF5, ACTA1, TGFA, MAP3K12, EPHB3, EGFR, ITGB4, TGM2, KIF23, EPHA6, NME1, EPHA8, ALOX12, EPHA1, FGFR3, RRAD, EPHA7, FGF4, H3C12

Column: mmc9.xlsx-LUSC_edges-source
Caption: Supplementary data 9
Genes (18): EGFR, EPHA6, RRAD, EPHA1, NME1, FGF4, MAP3K12, FGFR3, ALOX12, KIF23, EPHB3, TGFA, ACTA1, FGF5, ITGB4, TGM2, EPHA8, EPHA7

Column: mmc8.xlsx-s5_drug_annotation-target_gene
Caption: Supplementary data 8
Genes (364): STK17B, LRRK2, EPHB2, BMPR1A, TNK1, CLK3, CDH5, MAP3K1, FLT3, LCK, CYP19A1, DCLK2, NOS2, RRM1, ITK, MAP3K3, FGFR3, FCGR1A, CDK15, SBK1, DDR2, ZAP70, CAMKK2, FGFR2, COQ8B, HPRT1, RIPK1, FRK, INSRR, STK3, RIOK1, LTK, CA3, NR3C2, TOP2A, BMPR1B, TNK2, SIK1, FGFR4, NTRK3, TYK2, IKBKE, SLC19A1, MERTK, CASK, TAOK3, TXK, RPS6KB1, MAP3K20, BMP2K, AHR, RPS6KA2, ACVR1, DCLK3, MKNK2, TNNI3K, MAP3K7, HIPK2, HDAC10, ERBB2, EPHB1, MET, PAK3, TUBB3, TSSK1B, STK35, POLA2, EIF2AK2, ABL1, FCGR3A, JAK1, MST1R, HIPK4, STMN4, PNP, YES1, SRPK1, NEK9, PGR, ALK, SBK3, TLR8, EPHA6, CLK4, SYK, MYO3B, PIP5K1A, AR, MAP4K2, NR0B1, AXL, EPHB4, CSNK1A1L, CDK11B, MAP2K2, TEK, DSTYK, MATK, DCLK1, CYP3A4, WEE2, CYP11B1, RPS6KA3, NFKB1, ABL2, ALB, MAP3K15, C1R, ULK3, MYT1, NTRK1, PDGFRA, STK25, PKN1, MAP2K7, FGR, CDK14, MAP2K3, PSMD1, PRKCE, CA5A, MAPK7, EPHB3, KIT, HIPK1, MAP3K9, C1QB, POLE, RET, NEK7, EPHX2, WEE1, TNFSF11, PKMYT1, EPHA2, NR3C1, MAP2K4, DDR1, BMPR2, TNF, PRKD1, PAK1, EPHA5, HDAC3, PSMD2, NPM1, STK36, GAK, TLR7, CA2, IKBKB, GSR, ROCK2, PLK4, C1QC, POLE4, LIMK1, AURKB, PHKG1, RRM2B, MAP3K4, POLA1, KDR, FCGR3B, IRAK4, POLB, BCL2, ERBB4, NIM1K, PIP4K2C, MYO3A, MAP2K5, NTRK2, CLK1, AURKA, PTK2B, NEK2, DHFR, STK39, CHEK1, CA9, CAMK2A, FYN, HDAC9, CDC42BPB, PTGS2, ULK1, CIT, HDAC1, PLA2G1B, TAOK2, PLK2, ULK2, CA14, EPHB6, ACVR1B, EPHA8, PAK2, MAP2K1, FES, CSNK1D, TLK1, HUNK, SRC, PRKCD, IGF1R, MAPK10, MAST1, ESR1, C1S, SRPK3, GRK4, STK32A, MAP4K4, NUAK2, STAT5B, CCR2, CYP2B6, HDAC5, CA12, FLT1, CDK16, RIPK4, TNIK, HTR6, ROCK1, CSK, JAK3, TUBB1, NCOR1, ABCG2, MUSK, CDK7, HDAC7, CCR4, TEC, PRKCQ, MYLK2, INSR, HDAC4, PTK2, TUBA4A, EPHA1, FGFR1, MAP3K12, STK17A, MAP3K13, ROS1, MAP3K11, MAP3K2, TESK1, MAPK14, CA7, SLK, AURKC, GNRHR, SMO, HIPK3, BTK, HCK, PRKD3, POLE2, BRAF, TYMS, MAPK8, FER, NEK11, EIF2AK4, FCGR2C, NLK, STK26, BMX, CASP3, EPHA3, MYLK, CDK11A, STK33, PLK1, RIPK2, SIK3, EIF2AK1, RIOK3, PTK6, MAP3K19, DYRK2, RPS6KA4, ANXA1, VEGFA, PRKAA1, EPHA4, GRK7, MAP4K3, FLT4, MAPK9, MINK1, CA1, NUAK1, CDKL2, CA4, LIMK2, SIK2, HDAC2, IRAK3, VRK2, JAK2, MAP4K1, CSF1R, RRM2, FPGS, TBK1, HDAC11, AAK1, EPHA7, STK4, PGD, IL2RG, ERBB3, CSNK1A1, POLE3, IL2RA, MS4A1, BLK, MAP4K5, TLK2, CA6, TIE1, CYP11B2, IRAK1, CHEK2, HDAC6, EGFR, TYRO3, ANKK1, CXCR4, LYN, TAOK1, PSMB5, RAF1, STK24, CAMK1D, DMPK, PSMB2, DNMT1, CAMK2G, IL2RB, STK10, FCGR2B, RPS6KA6, PKN2, MAPK11, SHH, SRMS, FCGR2A, CD52, CSNK1E, C1QA, HDAC8, PHKG2, MTOR, PDGFRB, TGFBR1, CLK2, MAP2K6, PSMB1
